Source: Rummagene, which extracts columns of genes from supplementary tables. Genes are given as human symbols even where the study used another organism, and not in the table's order.

Genes (1385): GREM1, CELF2, SNX25, KANK3, DBF4, KIF20A, DUSP4, ITLN1, CDK5R1, KANK4, FGL1, MGP, MUC15, TUBB2A, UNC13A, TRPM8, ITPKA, PGBD5, ESCO2, KCNN4, GATA6, EXO1, PTGFR, PLXNB3, PEX5L, CATSPERT, SYT12, LMO7, SIX3, PDK4, CDC25C, SYT7, BARD1, FABP4, NECTIN1, CORO2B, YBX2, STAG3, SELENOI, DNA2, RIPPLY3, ERFE, CENPA, SECISBP2L, CFTR, BARX2, FCN1, DMD, FHOD3, LGALS9, MYZAP, SOX4, WDHD1, GALNT7, CACNA1E, SHOC1, OSCAR, ANLN, FAXC, HLA-E, NPC2, ESPL1, GFAP, RPL39L, ZWILCH, NHSL1, CD34, SIX2, TRAIP, TICRR, DOK2, DSP, SEZ6L2, MCM4, ENTPD8, LONRF2, GRHL3, ISM2, LMNB1, SSTR1, JPH4, ITGA8, ENG, PPM1E, HP, DBF4B, SMKR1, CCDC85A, ATP6V0D2, BMP5, GRIN1, NTN4, SLC28A2, CENPI, E2F1, OTX1, KIAA1549, GJB2, SUSD2, CYP27B1, UBE2S, NET1, TMEM184A, SEPTIN3, CAVIN2, RMI2, SLC16A1, DUOXA1, RGS20, CALCOCO1, IFRD1, ISYNA1, PTPRB, PDE4D, AGPAT5, FOXM1, PROS1, ZC3HAV1L, P3H2, ACSL1, RAD54L, L1CAM, NCAPG2, CACNA1A, RAD51, TTK, PARPBP, CDK1, LRRK2, PIMREG, CAV1, DEPDC1, UPK3B, CEP55, AQP11, ANGPT1, BUB1B, TFAP2A, NHERF2, SGO2, B3GNT6, PRX, TIE1, PROC, TMEM88, TRIM54, KIF3C, RETREG1, EPHA8, DCLK1, DLX5, HHIP, FRRS1L, MYEOV, AGER, IL17RB, B4GALNT1, ACP5, MEST, HMGA2, MTBP, OGDHL, SRRM3, CYYR1, PKNOX2, TMEM100, ODAM, KCNG3, APOBEC3B, GKN2, VILL, C2CD4A, HROB, TPX2, CHRNA9, NFIX, WDR76, HTR3C, PDE2A, CCDC69, MFAP3L, TK1, COL6A6, SLC45A1, SULF1, RIN3, RNASEH2A, MS4A7, DIO2, DTX4, FAM162B, AKR7A3, DDC, DTYMK, DMBT1, KIF25, HDAC9, ITGA11, ATP10B, CXCR2, CST1, SLIT3, ECT2, COCH, IHH, GAS6, LHFPL5, CDC7, CNTN6, C5orf34, SLC6A3, XRCC2, DNAJC6, EPHX4, ITGAX, ADAMTSL3, SLC11A1, CT83, CAPN9, PRKCZ, MMP12, LHFPL4, ASPHD1, SCG2, KIF4A, GPX2, CTSW, GRIK5, CDK5R2, HOXA10, SMC1B, PIK3R5, NCAPG, THSD1, SBSPON, ACKR1, SIGLEC1, HHIPL2, FAM171A2, ENO2, MMP10, ARHGAP11A, TOP2A, NEIL3, SPTLC3, GCLC, PNMA8A, KIF23, MMP1, SYT15, ZNF367, S1PR1, STRIP2, ADTRP, WDR62, XPR1, TMEM63B, GLIPR2, CGREF1, PRICKLE1, SP8, FIRRM, HAVCR1, LIMS2, ITGAM, BTNL9, KCND2, SCN1A, CTSV, KRT83, ITLN2, PCNA, NCMAP, SYT13, E2F7, KRT4, CTHRC1, SCEL, ROBO4, POU4F1, PLEK2, CD52, MYBL2, KRTAP4-1, MAD2L1, NDNF, ADCY8, ADPRH, MSI1, FRMD5, AGMAT, SPARCL1, MKI67, QPCT, PPP1R1C, GOLGA7B, HOXB2, ADGRE3, MYBPH, TYMS, HMGB3, ID1, RGS17, NDN, DLGAP5, SIX4, AKR1C2, HOXB5, WNT3A, MUC1, CELSR3, MSI2, COL10A1, PCDH15, SFTPA2, CD163, SOX30, SERPIND1, LDHAL6A, COXFA4L3, NRK, ANKRD18B, NAP1L2, CKS1B, GTSE1, SFTPC, CD22, PAQR4, CPB2, GPR87, GPR19, LEP, MAP1B, WNK2, RAMP3, CYB5A, CTXND1, CADM3, SBK1, PALMD, PHLDA2, ARRB1, IL6R, PI16, EPOP, PLA2G2A, SLC2A1, TNNI3, ALPP, MEIOC, GINS1, AGR3, NPR3, BNIPL, SLC7A8, CKS2, DNM1, PITX1, FUT2, EVA1C, SCN4B, VEGFD, ADAM12, SPI1, SULT4A1, HS6ST2, GPT2, KLHDC8A, KIFC1, VSIG2, EPCAM, GSTA4, PGCKA1, SKP2, UMODL1, CHRNB2, MCM8, PPAT, CLIC5, CBX7, FCGR3B, PYCR1, RNF144B, HLA-DRB5, C3, TEDC2, GRHL1, PDLIM2, PCOLCE2, CFP, ELAPOR2, ZNF681, KRT6A, DUSP5, SALL3, SPOCK2, CDC45, NUP210, CPA4, E2F8, IL33, GAB1, LRRC2, B4GALNT4, C4B, LHX2, IRX6, STMN3, PLA2G4E, C1QA, LRP2BP, AFAP1L1, TRIM67, BRI3BP, MTARC2, MCMDC2, SLCO1A2, CCNB1, LY6K, GAD1, ERBB4, NOVA2, CCNF, COL6A5, KCNJ5, NGEF, SLC27A3, ITIH5, GALNT14, RORB, SPTBN2, RND2, SUV39H2, A2M, TMEM139, P2RY1, MYOCD, KNTC1, TMEM182, PTPN21, PHACTR1, RNASE1, CYP1A1, HSPB7, RUNDC3A, MYBL1, FAM24B, CHGB, CD82, GALC, HJURP, PTPRM, ADRA1A, SYNJ2, SCARA3, KIF11, GNAZ, DRD2, POC1A, MFSD2A, MAD2L2, ADGRF4, CDKN2C, VCAN, IGFALS, SAXO5, CEBPA, KIF2C, GALNT17, CBLC, ABCG2, GIMAP8, CENPV, SRPX, LRRC36, SACK1F, PKD2L1, SLCO2B1, ELF5, CYP4B1, HILPDA, CA3, ALS2CL, ACADL, KCNQ1, REEP2, BRDT, TMTC2, CENPH, CYP27A1, CGNL1, CST2, FZD7, LGI3, CKAP2L, BNIP3, BRIP1, CABP7, NCKAP5, GPR146, TMEM198, ATAD2, ASNS, ARAP2, UHRF1, APLP1, TBX4, PPP2R2C, GPC2, HELLS, LINGO1, CCNP, PLAGL1, TBX3, PTPN13, WFDC12, CENPU, SCTR, SEMA3G, CILP, NEFH, IQGAP3, KPNA2, RAB15, FOXO6, LDHD, PDK1, DMC1, CAPN3, ORC6, KIF26A, RILPL2, CTSD, JPT1, PLK1, MMP11, ILDR2, TPPP, IRX1, RSPO1, PLAC9, AADAC, DHRS11, PTPRH, EFHD1, POLE2, DONSON, BMAL2, ATP8A2, GNG4, TAL1, ARRDC4, KCNJ6, MYCT1, EFNB1, SPRR1B, CXCL16, ZMYND15, STRA6, ADAMTS12, EME1, MS4A15, PRKG2, LIN9, KAZN, RAMP2, BANK1, RIMS2, MUC16, MYO3B, PLEKHG6, FANCA, HMMR, DAB2, SNCG, TLCD3B, MGAT5B, SLC27A1, HSPA12B, HBA2, USP44, KCNH1, SLC22A15, MUCL3, MCM6, RDM1, SIGLEC14, SOSTDC1, SLC29A4, GGH, HCN2, ACBD7, NPPA, NT5DC3, CCNE2, PSAT1, ADRB1, PDZD2, SOX11, C1orf21, GAL, FGF7, INHBE, SCN8A, MANEAL, UBE2T, ACE2, PDE1C, KCNH7, PODXL2, MND1, C5AR1, MT1H, RFC4, NKAIN1, XAGE2, ZNF385B, MYT1, FCN3, MASP1, ELAVL2, GPRIN2, ARHGAP6, CASQ2, CYBRD1, NOSTRIN, GJB6, IFT57, RHOV, RHBG, WNT5B, PRR19, SLC25A21, TONSL, PRR11, GYPC, MYRF, ESPN, LOXL2, CHD5, CASS4, BIRC5, LYPD3, RYR1, PECAM1, CAMK2N2, ZWINT, PTTG1, JSRP1, ANKRD22, HAS1, ATP13A4, FABP5, UGT8, CFAP221, SELENBP1, CYP11A1, GGT6, LYVE1, GRB10, ARG2, UST, AZGP1, RAB3B, FAM178B, PIGR, DUOX1, TRIM71, SSX2IP, SFTPA1, RHPN2, DOK5, SFXN1, ST8SIA5, LPGAT1, C2CD4C, ACTL6A, VANGL1, NTRK2, FBXO32, MEX3A, RASL10B, SMAD6, CENPF, CA9, SVEP1, S100A8, PAEP, RASSF2, ARHGEF39, JAM2, CHRM3, TNS1, SYNDIG1L, BMP8B, CXCL17, CCDC34, GAREM2, STX11, PPP1R14D, GFRA2, NRCAM, ALPL, LILRB3, ABI3BP, DNAH14, TMEM125, ADRA2A, CDCA3, PHYHIPL, PKMYT1, PAFAH1B3, GRIA1, NECAB1, KRT15, ECRG4, SLC16A9, DTL, BUB1, ELAVL4, PLK4, MAMDC2, ARHGEF15, CDKN2A, CELF3, RAMP1, UCK2, RNF183, TDRD5, CFAP251, PCLAF, CCNI2, CHRNA5, FXYD3, C1orf162, RAD54B, HMOX1, PGM2L1, SPC25, GPIHBP1, VIL1, TNNI2, CD74, OGN, SHISAL1, AHNAK, COMP, DLL3, BAMBI, KIF15, RSPO4, CASP1, KREMEN2, HEPACAM2, CLSPN, VEPH1, STX1A, CADM4, MCOLN1, FSCN1, DIRAS1, ASPA, CERCAM, IVD, MFNG, ADAMTS8, TUBB3, SOX2, SLC36A4, ACSS2, HOXB7, SFRP4, FGF10, CREB3L1, TACC1, HSPB6, FAM81A, GSTM5, SLC6A8, AASS, COL22A1, CRABP2, KIF14, LMTK1, BEST3, HYAL1, CHST8, MB, RUMY4, C9orf152, TROAP, H2AC25, TMEM132A, PTGES3L, CA4, UGT1A6, OPRD1, ALDH1B1, TYRP1, POSTN, STXBP6, GTF2IRD1, NUMBL, PRC1, MAP7D2, TCEAL2, PRG4, FAM171B, ERCC6L, BEAN1, CEACAM19, SACK1A, GRIN2D, HSD17B4, SELENOP, PPM1H, WNT10A, TMT1A, SEMA3D, CLDN18, CAMK1D, FMO2, HBB, TMEM178A, CHEK1, STMN1, CD93, NCAPH, KLK12, CYP24A1, SLC16A6, PCSK9, MFAP4, MTCL1, FERMT3, PIEZO2, ENTREP1, DPEP2, UBE2C, COL5A2, BRCA1, FANCI, ACSS3, NEURL1, AGT, ATP8A1, RASAL1, SLCO4C1, NETO2, SACK1D, BRSK2, ZFP30, REXO5, PNPLA2, DEPDC1B, SNORC, COL4A5, NDC80, PRSS12, PLA2G1B, SLC39A8, TRIP13, KLB, GRAMD2A, PLAAT4, FBLN5, CLEC14A, PMAIP1, PFKP, ADCY4, RNF212, IRX2, RBP2, ACVRL1, CDT1, GPRIN1, ASF1B, SLC7A5, SLF1, AFF3, RGCC, ADGRB2, NEK2, SLFN13, CNFN, ATP1A3, WASF1, ASPM, PUS7, GABARAPL1, KCNK9, ARX, PLSCR4, SH3GL3, LEMD1, ZCCHC12, GYPE, DSCC1, RFC5, SERPINB5, HPDL, PSRC1, MAST1, SLC38A11, SLC46A2, SYT1, SCG5, ITM2C, VIPR1, TMPO, SYTL2, EYA2, HES4, SNX30, PLPP2, RNFT2, GINS2, SLC35G2, HSD17B6, FERMT1, SLPI, SPINK5, BLM, MARCO, EPN3, PFN2, STOX1, ARHGAP24, WNT7A, RHOJ, RASGRF1, CYP17A1, AGTR2, NR3C2, CCBE1, PRDM11, TPPP3, TMEM220, SESN1, EEF1A2, SEZ6L, ABCA8, DDX11, FIGNL1, FGFR4, PLA2G4F, THBD, PEBP4, MEX3D, NAV1, HTR1D, ANGPTL1, IGSF9, EPHB6, LRRC14B, CENPK, CLIC3, E2F2, DAAM2, FGFR3, ZBTB16, ARTN, TLCD2, TSPAN18, CBLN1, RASIP1, SKA3, C1QTNF7, SLC22A3, NANOS1, MARCHF4, CBX2, DIRAS2, CCL14, PCP4L1, FAT1, FAP, NUF2, ADAM22, ETV1, SERPING1, C8orf34, CLDN5, BARX1, CCNA2, AOC3, FGFR2, SCUBE2, H2BC9, NDE1, MAPK12, TMEM52, MCM2, CYP1B1, RRM2, CDCA2, SLC5A8, RCOR2, TFF3, RNF157, ZNF695, PTCRA, SLC49A3, KRT80, SCGB3A2, HMGA1, STK39, XKR7, ANK3, LAPTM4B, BMPER, WFIKKN2, BRINP1, TBX15, ZNF114, PREX2, TRIM59, SAPCD2, CDH4, HCAR1, DPF1, RECQL4, STIL, SLC30A3, LINGO2, ONECUT2, NUSAP1, NUP155, PID1, PRAM1, SPC24, AKR1C1, KLF2, SFTPD, TMEM63C, ADH1B, NKAIN3, SASS6, CXCR1, KISS1R, COL11A1, NR0B1, MLLT11, SOX18, AP3B2, IGF2BP1, CHPT1, MAPT, EPB41L4B, FEZ1, B3GNT3, NTM, HES6, AGTR1, LRCH2, AQP5, SGO1, RBMS2, KRT16, CTSO, ACE, TMEM37, LRP2, PRTFDC1, TUBB2B, AK1, PEAR1, ESAM, FGFBP2, CACNA2D2, GRID1, TCF21, CEACAM8, RBM20, CPNE7, CYBB, CARD16, RASGRP2, SMTNL2, TRIM22, TLR3, LGSN, MDK, FBXO43, HBA1, CDCA5, NIM1K, FNDC1, CDCA8, DNAJC12, NOX4, RUMY2, SLC16A11, CDO1, CD36, PHF19, KIF5A, CDC25A, CD300LG, PILRA, ADGRD1, KHDC1L, ZP3, LIN7A, KCNH6, GOLM1, LAMP3, SIX1, ROS1, INTS7, SLC24A4, RSPO2, OSR2, INMT, KL, HTR3A, SOX7, PAX8, SLC15A2, TESMIN, HLA-DMA, LDB2, ONECUT1, AQP4, BEX4, MESP1, EZH2, TCP11, EMP2, SHOX2, SIRPB1, EDNRB, KLHDC7A, TUFT1, PTPRU, CCNE1, IFIT2, MBOAT2, F11, PARVG, CALCA, LMO2, ZBTB10, GPA33, STARD13, MAPK10, C4A, CDC20, LRRC32, SLC5A9, GDF10, KRT17, NHS, GINS4, GFRA1, TMEM64, MRC1, IL11RA, NCAM1, SLC8A2, MTHFD2, PTPRQ, HOXB8, H2AX, KCNK12, GPI, CENPE, CARD6, TRERF1, TNNT1, PXMP4, TOM1L2, CACNA2D1, LHX9, HOXB6, CPD, FANCD2, AOX1, MME, MYOM2, SLC4A3, NNAT, ARHGAP44, EDN2, ERG, ISLR2, TNS2, PGC, AURKA, C1QL1, HSPA4L, ABCA3, FAM110B, NCS1, PAX9, CAT, SBSN, RAC3, GPM6A, TMEM45B, RAB26, GIMAP7, F12, GPD1, ARHGAP31, HLA-DOA, CDH24, FOXO4, SLC6A4, HORMAD1, KIF20B, SINHCAF, PRKAA2, PRR36, INSM1, THBS4, DHCR24, DAPK2, TMEM150B, FGB, EGLN3, GPSM2, COL9A1, LPL, CACHD1, SRSF12, THBS2, PTP4A3, CCDC141, FOXF1, LCLAT1, NEDD4L, KIF1C, TNXB, ADAMTS1, SLC1A2, C2, DAPK1, TNNC1, KCNH2, ACOXL, CEACAM5, SLC1A1, TIMELESS, NPTX2, DBNDD1, LGR4, HIGD1B, FHL2, MCM10, MPHOSPH9, TXNIP, EMCN, AKR1E2, KRT8, ST8SIA6, ST3GAL1, VGF, TLR2, KIF18B, SOX17, ECSCR, ZYG11A, UNC13B, MCM7, PITX2, DISP3, SKA1, SYT15B, GSTA2, ORC1, RS1, SV2A, RHBDL3, RACGAP1, SPAG5, CDH5, FHL1, SHCBP1, POLQ, HPSE2, SLC1A4, CD300C, TNS4, SLC25A10, KIF5C, RECK, EFS, CLDN10, ALKAL2, NCF2, ADGRE1, MAPK8IP2, TEK, MELTF, SERTM1, AUNIP, MMRN1, GHR, CKMT1B, CNKSR3, MELK, NTNG1, TMEM145, SCN7A, LHX1, SLC4A5, SEC14L3, IGFBPL1, ZNF560, CYP39A1, PRIM1, CIB2, AOC1, CABYR, MSRB3, FLI1, SCARA5, CCDC138, SCG3, NPR1, CAMK2B, FGR, CHAF1B, XKR9, CLEC3B, SULT1A1, FAM111B, NXPH4, ARL9, ST6GALNAC1, CIITA, BMX, SYCP2, NRXN1, SLC19A3, SPAG4, ZNF423, SEMA6A, CENPM, SELPLG, SPTB, BLACAT1, ASPNAT, TCF7L1, TMPRSS4, KIRREL2, ZBTB4, CPAMD8, CCNB2, FZD9, CIP2A, CLDN3, SH2D3C, CDC6, SLC43A2, PBK, IGFBP3, AURKB, SGCA, SOX21, EFCC1, MASTL, COLEC12, MACROD2, AXIN2, C7, HLA-DPA1, KNL1, EREG, GREB1L, MYH11, WIF1, TAGLN3, TENT5B, CNTNAP2, VPS37D, VWA5B2, ETNK2, CHRDL1, NRXN3, MSH2, PLAAT5, TNFRSF18, KLF15
Column: JVI.00876-19-sd005.xlsx-LUAD_stage4-Ensembl_ID
Caption: Supplemental file 6

Genes (1383): PDK1, CENPA, MUC1, MTBP, MANEAL, DAAM2, SLCO4C1, OGDHL, TEDC2, MGAT5B, WDR76, SLCO1A2, PFN2, C2CD4C, ADCY8, CAMK1D, ZNF560, MYOCD, ASF1B, SUV39H2, XAGE2, RGS17, SEZ6L, TMEM52, SCARA3, COL11A1, TFF3, CAPN9, ADAM22, TEK, CLDN5, MASP1, SLFN13, KRT80, DNAJC12, FAT1, FGF7, ZC3HAV1L, RORB, LHFPL5, SLC7A8, IGFBPL1, DLL3, SFXN1, LRRC32, ASPM, SLC16A6, RACGAP1, DUOXA1, RIN3, CYBB, ARHGEF15, HLA-DOA, C4A, SCG5, CDO1, CREB3L1, CCNP, CD36, EPCAM, SULT4A1, KPNA2, PBK, TRAIP, STIL, EME1, TCF7L1, CALCOCO1, GRIN1, PAQR4, HROB, XPR1, DONSON, TFAP2A, SERTM1, HAVCR1, PLXNB3, OSR2, TMEM198, SLC6A8, RS1, SLC29A4, GOLGA7B, GATA6, SLCO2B1, NTN4, TMT1A, GAS6, GPC2, NEIL3, MT1H, CFAP221, SLC25A21, JPT1, ADRB1, KCND2, CARD16, BRDT, WDHD1, NTM, SYNJ2, PCP4L1, CDH5, RASGRF1, KIF15, MEIOC, ASPHD1, ELAVL4, CCDC85A, SP8, EREG, CRABP2, KNL1, CEACAM5, TAL1, ADAM12, LIN9, ECRG4, LDHAL6A, H2BC9, GYPC, GJB2, NUP155, MEST, CHEK1, RAD51, NEFH, KCNH1, LMO2, FOXM1, MCM2, SRSF12, MYT1, ROBO4, KRT6A, CDCA8, LONRF2, TCP11, UPK3B, CADM4, TRIM54, PREX2, NCF2, KRT8, SEMA6A, HES6, KHDC1L, ANGPTL1, NUF2, GTF2IRD1, ZNF695, SYT7, S100A8, HOXB6, ERBB4, IRX2, AFF3, CTSV, KL, IFT57, GYPE, GPR87, FCN3, MB, CYP39A1, MAP7D2, PLA2G1B, AXIN2, SACK1F, MAPK8IP2, OTX1, CFAP251, SLF1, ALS2CL, PRX, ACOXL, CDK1, CDT1, CEACAM19, RAD54B, XKR7, TDRD5, AFAP1L1, DUSP4, ADGRB2, PID1, KIF5A, NCAPG, GABARAPL1, STARD13, CHAF1B, CORO2B, CA3, TBX3, ACSL1, STX1A, AGTR2, ITGA11, HSD17B6, SIGLEC14, TK1, CHRNA9, TLCD3B, ATP13A4, FGFR4, NEDD4L, ABCA8, AGT, HORMAD1, CAVIN2, LGI3, APLP1, LPGAT1, SLC24A4, TMEM132A, ABCG2, AP3B2, PHACTR1, NECAB1, SPAG4, TOP2A, RHOV, COXFA4L3, AGER, LIN7A, COLEC12, PCSK9, CXCR1, HMGB3, JAM2, FAP, WNK2, PITX2, BANK1, SCN1A, SGCA, SPOCK2, SLC49A3, DPEP2, CPA4, STXBP6, ANKRD22, DIO2, SPAG5, PLEK2, PLA2G2A, A2M, CLIC3, CCNI2, SOX2, STRA6, BARX2, BUB1B, CDC45, DBF4B, SLC22A3, PTP4A3, NET1, PRKAA2, RECK, THBS2, COMP, KISS1R, MASTL, SCEL, RNF144B, SCN7A, ONECUT2, NEK2, WIF1, NIM1K, ZMYND15, FNDC1, ATP1A3, TIMELESS, DIRAS1, CBLN1, LGALS9, CATSPERT, EPHX4, ZBTB4, CCDC138, PRR11, THSD1, FEZ1, CNTNAP2, SECISBP2L, TNNT1, RFC4, MMP10, RCOR2, KIAA1549, PHYHIPL, MSRB3, DDC, CELSR3, STK39, RRM2, PDE2A, OGN, ERFE, DMD, PCOLCE2, CYP17A1, SELENBP1, MAPK12, HDAC9, SIX1, ALPP, SLC30A3, UBE2C, NDE1, LOXL2, ADGRF4, ATP10B, GPIHBP1, NECTIN1, NCKAP5, FANCD2, RSPO2, PUS7, PDZD2, FGL1, CHPT1, SFTPC, TPPP3, CCDC34, C9orf152, ITGAM, FANCA, SYT1, MMP12, CAMK2B, STMN3, SOX17, ZNF114, CD34, LGSN, MCM7, ZNF681, BEAN1, ALDH1B1, RSPO1, CELF2, ELAVL2, ARAP2, EEF1A2, PRTFDC1, PLA2G4F, LAMP3, SOX21, CYP4B1, CCNE1, MLLT11, SULT1A1, PGC, ZP3, SNCG, UCK2, COL22A1, FCN1, MCM4, FABP4, GAB1, KNTC1, GCLC, DHCR24, SMC1B, BMX, RASL10B, KCNJ5, CBX2, SIX3, ZBTB16, ACP5, ETNK2, TMEM63C, BRI3BP, SCN8A, SEMA3G, GAL, GFRA1, ACE, LYVE1, PTPRU, TCF21, SLC22A15, ALPL, TLR2, ACSS3, TMEM145, SOX4, PRKG2, SLC1A4, CPNE7, PTTG1, DOK5, BMP8B, ZWINT, TNNI3, CD93, CENPV, HSPA12B, LDB2, P3H2, MFNG, IVD, TNS2, SAXO5, TESMIN, DMBT1, NRK, CD163, SAPCD2, MYEOV, GKN2, AGMAT, COCH, SACK1A, ESAM, TYMS, TNS1, HMOX1, BRIP1, CYP24A1, KIF20B, ENTREP1, ST8SIA6, SYT15, CHGB, KIF20A, UNC13B, STMN1, SIX2, SLC5A8, CHST8, STRIP2, VEGFD, LRRC14B, PPM1H, CFTR, C1QTNF7, MEX3A, EGLN3, FCGR3B, PMAIP1, HMMR, RILPL2, HLA-DRB5, CA4, VWA5B2, KRT16, PLA2G4E, DLGAP5, TUFT1, C5AR1, SEMA3D, SOX7, GPM6A, LDHD, QPCT, CLDN18, CCNE2, GLIPR2, GRIA1, AURKA, AOX1, TNFRSF18, KRT83, FUT2, HPSE2, CD52, NUP210, ADTRP, ECT2, ANGPT1, TXNIP, ZCCHC12, JSRP1, SLC19A3, AKR7A3, SHOX2, RECQL4, SLC43A2, MYRF, FBXO43, HSD17B4, ILDR2, NOVA2, TMPRSS4, KIRREL2, CHRNA5, S1PR1, TRIM71, KLF15, TBX4, ADAMTSL3, GSTA4, CYYR1, GPRIN1, PLAC9, GOLM1, ITM2C, ADCY4, KIF26A, CASS4, MUC16, ST8SIA5, CXCR2, KIF5C, SLC27A3, RBMS2, GINS2, MYO3B, ARHGEF39, SNX25, IQGAP3, RHBG, MYOM2, SLPI, APOBEC3B, RASGRP2, PNMA8A, PRSS12, SCGB3A2, CKMT1B, AQP11, CD74, CD82, FAM81A, ANLN, MEX3D, AGR3, ATP8A2, PLEKHG6, NCAPH, MAPK10, ASPNAT, FIRRM, CDCA3, C5orf34, STAG3, SVEP1, ACVRL1, MYBL2, C4B, CAT, CBX7, SYT12, GGH, MTCL1, HILPDA, TMEM182, SPTLC3, DNM1, AKR1E2, SLC38A11, DAPK2, DCLK1, SELENOP, VGF, RMI2, AUNIP, SUSD2, FGFR3, RUMY4, SLC11A1, AKR1C2, SPC24, SOX30, TMEM37, MARCO, SLC5A9, TMEM125, PHLDA2, PRR36, KIF23, PKD2L1, SSX2IP, AHNAK, PITX1, CAPN3, MGP, MS4A15, SLC7A5, EYA2, ADAMTS8, ACADL, CABYR, C3, TSPAN18, TAGLN3, KRTAP4-1, CCDC141, BLACAT1, ESPN, CYP1B1, MCOLN1, CERCAM, HJURP, MYBPH, KIF25, SPC25, CCL14, GIMAP7, MAP1B, IGFBP3, KCNK9, SFTPA1, SLC39A8, GRAMD2A, FGR, P2RY1, PRDM11, HOXB2, LIMS2, CKAP2L, GRHL1, H2AC25, FIGNL1, ID1, MFAP4, MRC1, TMEM45B, KCNH6, PAX9, TNXB, MSH2, SKP2, PEAR1, PDLIM2, RASIP1, NCAM1, CTXND1, VCAN, PGM2L1, XRCC2, MSI2, RNF183, TMEM64, ASNS, FAM111B, CPAMD8, MMP1, DDX11, HTR3A, MAMDC2, AADAC, NHSL1, TLR3, ITGA8, KANK4, ISYNA1, RAMP1, TMEM63B, SGO1, KIF18B, DTX4, GINS4, CACNA1A, PLPP2, PROC, EMCN, B4GALNT1, RAC3, MELK, TUBB2B, ZYG11A, SLC16A1, AOC1, SPTBN2, CNFN, KRT4, FBLN5, RHPN2, CLIC5, FAM178B, NTRK2, BMP5, EPOP, DNAJC6, EPHB6, MS4A7, XKR9, FABP5, SPRR1B, IGF2BP1, HEPACAM2, SYNDIG1L, GPX2, PARVG, CKS2, DEPDC1B, WNT7A, CLDN3, CASP1, CDC25A, CENPF, LY6K, GSTM5, LHFPL4, CASQ2, VIL1, SBK1, EZH2, POU4F1, LRRK2, E2F7, COL4A5, KIF1C, GPA33, TYRP1, ITIH5, HSPA4L, PXMP4, EVA1C, CCBE1, GFRA2, EPHA8, RSPO4, ISM2, FERMT1, SOX11, F11, DBNDD1, KCNK12, JPH4, NHS, ADGRD1, KLK12, SLC25A10, CYB5A, NDN, EXO1, OSCAR, CYP2B6, ZNF385B, TLCD2, SGO2, NUSAP1, RHBDL3, CELF3, DRD2, CD22, MBOAT2, SIRPB1, POSTN, FAM162B, PGCKA1, FGFBP2, TOM1L2, PALMD, SERPINB5, IFRD1, SEZ6L2, CYP27B1, UBE2T, CNKSR3, INHBE, KLF2, CDKN2C, CXCL16, RAD54L, SYCP2, SCG3, SBSPON, NRXN1, HSPB7, IL17RB, SYT13, TMEM88, CTHRC1, FGB, ORC6, IL11RA, TMEM178A, SLC15A2, HMGA1, CYP27A1, BEX4, IFIT2, SLC16A9, RBM20, SHCBP1, NHERF2, CPB2, HTR1D, HOXB5, ARL9, ANKRD18B, CDC7, SYTL2, LMNB1, AOC3, PLSCR4, TROAP, ITLN1, PTGES3L, PPP1R14D, PHF19, IHH, PLK4, PTCRA, ARRDC4, PTPN21, DBF4, GALNT7, CKS1B, CEACAM8, SLC28A2, WNT5B, ADAMTS1, KIF11, NCS1, TRIM59, C7, MUCL3, FGF10, USP44, SESN1, CACNA2D1, GNG4, PECAM1, ITPKA, PPAT, TBX15, CCNB2, BUB1, KCNG3, NTNG1, KCNN4, FAXC, EPB41L4B, PPP2R2C, LRCH2, GPRIN2, PDE4D, PIK3R5, CACHD1, ACKR1, GRIK5, GGT6, NOSTRIN, TENT5B, BEST3, FMO2, ZBTB10, ZNF423, ARHGAP24, MACROD2, SOSTDC1, POLE2, LYPD3, HIGD1B, NPPA, TPX2, NOX4, RETREG1, HBB, SLC46A2, CHRDL1, PCLAF, PRC1, FZD7, GRID1, CDCA5, CIITA, ANK3, PIEZO2, RNASEH2A, SKA3, CHRNB2, GNAZ, BLM, ERG, MCM6, ETV1, PTGFR, UST, CENPK, HP, TRIP13, NPR3, GSTA2, CXCL17, PSRC1, MESP1, RAB3B, SPINK5, FAM24B, ISLR2, UBE2S, VANGL1, PYCR1, PRKCZ, TMEM220, UMODL1, BARX1, SKA1, TRPM8, SELENOI, CHRM3, TMEM139, SBSN, CENPM, CTSD, RPL39L, LHX1, PFKP, RASSF2, DSCC1, SINHCAF, CALCA, EMP2, ORC1, WDR62, EDNRB, SNX30, ONECUT1, POC1A, CLEC14A, KIF14, CLDN10, KIF4A, PODXL2, DUSP5, VILL, MCM10, LHX9, CDCA2, CPD, TMEM100, COL9A1, ATP6V0D2, ACBD7, CLEC3B, ST6GALNAC1, COL6A6, WFIKKN2, CDC6, SERPING1, AASS, TRIM22, PCDH15, ENG, NAP1L2, TNNI2, CAMK2N2, PTPRB, RAB15, WFDC12, SLC27A1, NDNF, NRCAM, PEBP4, REEP2, CDC25C, VSIG2, PNPLA2, DOK2, VEPH1, ALKAL2, MSI1, FOXF1, SV2A, ZWILCH, PTPRQ, POLQ, FAM171A2, GALNT17, AK1, FHL2, FOXO4, THBD, HOXA10, CCNB1, ADGRE1, FLI1, GINS1, EDN2, CDK5R2, ACSS2, ST3GAL1, WNT3A, GALNT14, SHOC1, AQP5, C1QA, BMPER, CAV1, KRT15, MFAP3L, FERMT3, BNIP3, KIF2C, KAZN, TMTC2, GHR, ZNF367, SIX4, ESPL1, EFCC1, LPL, NXPH4, PRIM1, PLAAT5, TMPO, NDC80, DNAH14, HHIP, PSAT1, SHISAL1, SNORC, E2F2, H2AX, CST2, FZD9, ERCC6L, DHRS11, GAREM2, AZGP1, CENPE, MUC15, UHRF1, BRCA1, ADRA1A, HHIPL2, BARD1, AQP4, NNAT, GTSE1, DPF1, COL5A2, PIMREG, HLA-DPA1, ADPRH, HELLS, COL6A5, CDH24, SOX18, PAEP, CYP1A1, E2F8, CYBRD1, CEP55, DISP3, UGT8, SLIT3, CENPI, PKNOX2, NCMAP, ELF5, RYR1, RUMY2, SCG2, RND2, DTL, TRIM67, PROS1, PEX5L, LRP2BP, ADH1B, CARD6, THBS4, PAX8, RBP2, CST1, NR3C2, CIB2, B3GNT6, RDM1, DUOX1, C1QL1, MCM8, EFS, SLC35G2, CD300C, FAM171B, RGS20, HES4, CA9, SH2D3C, IGSF9, HS6ST2, NUMBL, MDK, TNS4, PKMYT1, IRX6, CTSO, ABI3BP, COL10A1, PILRA, TONSL, LRRC2, KLB, HCN2, SFRP4, SRPX, FBXO32, ATP8A1, MPHOSPH9, SACK1D, RGCC, AGTR1, GREM1, RNF212, CDKN2A, BNIPL, NGEF, PPP1R1C, NPR1, AURKB, ARRB1, CACNA1E, EPN3, SULF1, KREMEN2, LRP2, ITLN2, SRRM3, GPD1, MAD2L2, RNF157, MMRN1, ACTL6A, TUBB3, DMC1, YBX2, FSCN1, GRB10, ARG2, CABP7, GRHL3, NEURL1, SLC1A2, BTNL9, PLK1, CCNA2, CEBPA, SPARCL1, LEMD1, SERPIND1, RIPPLY3, C2CD4A, PARPBP, HOXB7, RNFT2, RNASE1, ARX, CD300LG, GRIN2D, PRAM1, CDK5R1, LMO7, ELAPOR2, MAST1, DNA2, MMP11, GPI, FGFR2, GIMAP8, HMGA2, ESCO2, SIGLEC1, DLX5, CHD5, SLC8A2, CTSW, ATAD2, LINGO1, KIFC1, LAPTM4B, BAMBI, GREB1L, SLC2A1, CCNF, GPR19, DAB2, CDC20, CT83, TCEAL2, HCAR1, DAPK1, SCARA5, NCAPG2, LHX2, PCNA, NETO2, KLHDC7A, SLC6A3, SFTPA2, ZFP30, MME, PRR19, HBA1, SLC6A4, SH3GL3, ECSCR, PI16, ARTN, SLC4A5, CGREF1, BRSK2, MELTF, ENTPD8, GPT2, FAM110B, OPRD1, GPR146, SPTB, MYBL1, HLA-DMA, HPDL, BRINP1, PTPRH, GJB6, WASF1, SLC4A3, RAMP3, AKR1C1, KRT17, SSTR1, KCNQ1, SMTNL2, PLAGL1, DEPDC1, BIRC5, NKAIN1, INTS7, FANCI, LGR4, HBA2, FHL1, IL33, SALL3, SLC45A1, ITGAX, DTYMK, NPTX2, RAMP2, ARHGAP6, ARHGAP11A, HTR3C, PGBD5, CENPH, PPM1E, DSP, VIPR1, NR0B1, TICRR, NT5DC3, FOXO6, PDE1C, ADGRE3, ENO2, PIGR, SELPLG, NPC2, TUBB2A, PAFAH1B3, ASPA, PDK4, KCNJ6, SCN4B, C1orf162, C2, NFIX, GPSM2, CFP, ADAMTS12, FHOD3, TMEM184A, GDF10, EFHD1, MND1, MYCT1, TTK, B3GNT3, SCUBE2, PRG4, RIMS2, SASS6, IRX1, RHOJ, KCNH7, STX11, ROS1, UNC13A, AGPAT5, MAD2L1, REXO5, GFAP, SMKR1, MAPT, NANOS1, ADRA2A, IGFALS, LRRC36, FRMD5, MYH11, ODAM, INMT, PLAAT4, SCTR, SEPTIN3, TMEM150B, HOXB8, NAV1, KIF3C, MFSD2A, RUNDC3A, MCMDC2, KCNH2, TIE1, TRERF1, HAS1, HLA-E, SPI1, CILP, KLHDC8A, HSPB6, L1CAM, EFNB1, CIP2A, ARHGAP44, BMAL2, E2F1, B4GALNT4, MTHFD2, CLSPN, DIRAS2, NRXN3, GALC, SLC1A1, TACC1, IL6R, VPS37D, PTPN13, INSM1, KANK3, ACE2, SLC36A4, LINGO2, LMTK1, MYZAP, F12, STOX1, CACNA2D2, NKAIN3, CNTN6, C8orf34, RASAL1, PTPRM, SEC14L3, GAD1, TNNC1, TPPP, CCDC69, CADM3, UGT1A6, LCLAT1, HYAL1, FRRS1L, SMAD6, ABCA3, ARHGAP31, CDH4, CENPU, LEP, SLC16A11, RAB26, FXYD3, CBLC, PRICKLE1, LILRB3, SFTPD, MKI67, WNT10A, C1orf21, CYP11A1, CGNL1, RFC5
Column: JVI.00876-19-sd005.xlsx-LUAD_stage4-Gene_symbol
Caption: Supplemental file 6

Genes (944): PHACTR1, CAPN3, AGTR2, CAV1, STK39, MMP11, BLM, CTSV, SESN1, SH3GL3, ZNF385B, UBE2C, RHBDL3, LRRK2, NHSL1, CYBB, GRB10, DAPK2, ZC3HAV1L, RAMP1, BNIPL, CLEC14A, PDK4, TPX2, CREB3L1, CACNA1A, LRP2, RAC3, ARHGEF15, ECT2, LPGAT1, ETV1, CD34, ACSL1, C1QA, ZWILCH, ATAD2, SFXN1, TNS2, GHR, KLF15, MFAP3L, IFT57, KNL1, PPM1E, EPB41L4B, MEST, WDHD1, FMO2, ZNF114, ATP13A4, ATP8A1, CHAF1B, EZH2, PRKG2, JAM2, MELTF, TMPRSS4, SLCO2B1, RCOR2, PDE2A, ACVRL1, ESCO2, TLR3, SOX2, SLC16A1, FGR, NEK2, HYAL1, CHRNA9, PRTFDC1, CADM3, SACK1D, RASL10B, CDKN2C, C1QTNF7, GPD1, UNC13B, HSPA4L, VEGFD, EMP2, BARD1, LMNB1, DAB2, PLK4, GRHL1, STXBP6, LCLAT1, SLC22A3, TCF21, CYP27B1, RAMP3, WNK2, LOXL2, PLSCR4, FAM81A, TONSL, AKR1E2, COLEC12, MMP12, KIAA1549, ENG, CYP1B1, CCDC34, TLR2, ARHGAP6, B4GALNT4, NRK, DTYMK, KIF23, CENPV, SCN8A, PCNA, KISS1R, PTPRU, FABP5, PDK1, ZBTB10, PMAIP1, PKNOX2, SEC14L3, SLC1A2, MAP1B, SEMA6A, DLGAP5, RHOV, SACK1F, NPTX2, ANGPT1, BNIP3, THBD, BEAN1, ISLR2, ADAM12, GPT2, STIL, PEAR1, C1orf162, HSD17B4, FHOD3, ACADL, SNX25, FAM111B, ZMYND15, PAQR4, RAB15, ADPRH, SLC11A1, NETO2, LINGO1, EGLN3, NPR1, CLSPN, BMX, SECISBP2L, KIF20B, SELENOI, HMOX1, CPAMD8, MCM4, ZBTB4, CLIC5, ID1, GNG4, SLC39A8, MPHOSPH9, TAGLN3, VPS37D, ASPA, MAMDC2, CENPM, SCGB3A2, TACC1, PFKP, SOX11, KLK12, GRAMD2A, CIITA, PLA2G4F, CD74, CFP, CYP1A1, CENPF, CDH4, ARHGEF39, SUV39H2, RAB3B, SLC19A3, IFRD1, TNFRSF18, REXO5, MEX3A, HMMR, ACTL6A, PIEZO2, CCNI2, MARCO, FRMD5, QPCT, EDNRB, COMP, BANK1, CENPU, TMEM52, RBMS2, SLC16A11, PSAT1, LYVE1, RHOJ, HDAC9, FHL2, CACHD1, ACSS3, SMAD6, KRT17, REEP2, MGP, GALNT7, MLLT11, GCLC, KIF15, TLCD2, SFTPA1, THSD1, COL6A5, WNT3A, PXMP4, ENTREP1, NUSAP1, FGF7, GPA33, NGEF, MCM10, AGPAT5, ANKRD22, HLA-DOA, ABCA3, CERCAM, FAT1, SEMA3D, NEDD4L, LIMS2, CDK5R1, KIF5A, RASGRF1, ABCG2, ASNS, MAPK12, ERG, SGCA, TMEM198, RASIP1, COL22A1, CYYR1, KNTC1, KCNG3, SLCO4C1, AFAP1L1, S1PR1, CDC25A, GDF10, ALS2CL, WNT7A, DOK5, EVA1C, SPC24, RIN3, AGER, GJB2, TMTC2, CBLC, NCMAP, KIF3C, ORC6, CRABP2, ERCC6L, PUS7, FNDC1, CDO1, SBK1, MAPT, SIX4, GRIA1, COL4A5, GFRA1, EXO1, CDCA8, CENPI, MASP1, ITIH5, NRCAM, CKS1B, PID1, HELLS, PLAC9, HOXB5, DUSP4, GINS4, EPN3, TAL1, DAPK1, BUB1B, MUC1, SLC5A8, PPM1H, FHL1, ADAM22, CENPK, MCM7, IL33, PRG4, VILL, RNASEH2A, PAX9, SGO2, ADGRD1, CDH24, RAMP2, ADTRP, TMEM132A, TEDC2, PBK, PCP4L1, GPSM2, KIF1C, ASF1B, CABYR, PEBP4, MYBL2, AK1, RBM20, IRX6, UST, PDE4D, RILPL2, KIF14, TRAIP, PYCR1, NCAPH, SCG3, SULF1, WNT5B, EME1, TSPAN18, ETNK2, ROS1, LDHD, SIGLEC1, ADRA1A, SLC49A3, SCARA5, AUNIP, ITM2C, SLC5A9, RND2, NUMBL, CIP2A, DDX11, VCAN, SNCG, RFC4, IGFALS, GYPC, MFAP4, SPTB, TTK, STX1A, HOXB2, FZD9, TBX4, ECRG4, HEPACAM2, GPI, MAPK8IP2, FERMT3, KRT80, FOXO4, CHGB, LMO2, TMEM64, CILP, TMEM139, POLQ, PRKCZ, WDR76, FAXC, PRR11, LRCH2, CPNE7, SLC22A15, ROBO4, DPF1, VWA5B2, CELSR3, ALPL, NDC80, NTRK2, DONSON, ESPN, P2RY1, SSX2IP, SPOCK2, SCEL, TMEM100, GREB1L, GINS1, SASS6, FGF10, PLEK2, THBS4, EREG, PODXL2, GALC, FRRS1L, DNAJC6, SV2A, MME, ACKR1, BRINP1, SLC7A8, TIE1, DHRS11, NCAPG2, TBX3, TYMS, CDC7, SKA1, ITGAX, TMEM37, UBE2S, WDR62, RIPPLY3, GATA6, CGREF1, TIMELESS, OTX1, PSRC1, IL6R, SLC4A3, NUP155, RHPN2, CIB2, CYP27A1, RAD51, PTPRB, AZGP1, TOP2A, CBX2, FBXO32, SYT7, LYPD3, PRICKLE1, CHRM3, CCNB2, NEURL1, DBF4, RNFT2, TUFT1, DEPDC1, NPR3, MND1, SHCBP1, CDCA3, KIF20A, SKA3, PDE1C, PREX2, SCARA3, GINS2, MS4A7, BRIP1, AGT, NCKAP5, RSPO1, PLAGL1, ZNF367, SLC6A4, C5AR1, SBSPON, KCNN4, RMI2, TICRR, HIGD1B, CAMK1D, BMPER, RECQL4, TRIP13, SERTM1, GPC2, CLDN18, PIMREG, CDCA2, CHD5, CCNA2, AGR3, SRPX, COXFA4L3, PLEKHG6, PCOLCE2, CLDN10, SLC16A6, NUF2, IHH, DNA2, GPM6A, TK1, CCDC138, SIX1, CCDC85A, SYNJ2, CA4, RECK, ADCY4, CHRDL1, RASGRP2, SLC43A2, HJURP, ADGRB2, LDB2, FAM171B, HOXB7, HSPB6, LGR4, LMO7, CASS4, XRCC2, POLE2, LRRC2, CTSW, TFF3, SCN4B, VEPH1, MTBP, NET1, CA3, GALNT14, SLC1A1, AASS, ADAMTSL3, ENTPD8, SPARCL1, TEK, AADAC, DBF4B, SOSTDC1, PRSS12, CFAP221, MKI67, CYB5A, PARPBP, COL9A1, TMEM45B, KIF18B, SLC2A1, C5orf34, HHIPL2, MFSD2A, KRT16, HHIP, SVEP1, GAS6, CD93, CPD, SLPI, PTGFR, ACE, VANGL1, ITGAM, EYA2, UGT8, SLC7A5, CTXND1, BRCA1, ENO2, GSTA4, E2F8, PRKAA2, SFRP4, STAG3, GOLM1, ADAMTS8, COL11A1, CYP4B1, P3H2, SMTNL2, NCF2, XPR1, MUC15, NOX4, BTNL9, AURKB, IL11RA, UHRF1, SINHCAF, FIGNL1, KIFC1, MBOAT2, HSPA12B, LRRC36, PPP1R14D, APLP1, RAB26, CARD6, KAZN, NDNF, NCAPG, POC1A, CCNF, ST6GALNAC1, TENT5B, VSIG2, MASTL, PARVG, DHCR24, SPTLC3, CEP55, CACNA2D1, GTF2IRD1, MSRB3, ARG2, PGM2L1, CD52, CBX7, ZWINT, CA9, STRA6, SYT1, TXNIP, C7, CLEC3B, LIN9, ITGA8, FAP, PECAM1, E2F7, GFRA2, ACE2, SFTPC, GPRIN1, MYRF, CKS2, BMP5, ADGRE1, PGC, NKAIN1, NEIL3, IL17RB, MYBL1, MCM8, RIMS2, B3GNT3, RRM2, ST3GAL1, TNNI2, WASF1, MYBPH, BARX2, DSP, RASAL1, FEZ1, EPCAM, MMRN1, ARAP2, MYOCD, NDE1, KPNA2, SYTL2, STOX1, LPL, FGFR4, CDT1, FAM162B, ACP5, KRT4, C1QL1, CXCL16, IFIT2, PI16, RFC5, MTCL1, FIRRM, C1orf21, CD300LG, TPPP3, ADAMTS1, SEMA3G, MSH2, HCN2, TNS1, SPI1, GRID1, MDK, DIO2, ANLN, JPT1, CFTR, PIGR, LRRC32, CORO2B, TROAP, SLC25A21, ARHGAP11A, FGB, DAAM2, PLXNB3, MMP1, SHISAL1, SLC36A4, LMTK1, ST8SIA5, IQGAP3, MRC1, MCOLN1, S100A8, ELF5, SBSN, DTL, CYBRD1, SCTR, KCNJ5, BAMBI, FSCN1, GGH, DNAJC12, PROS1, NHS, E2F2, FZD7, KANK4, FGFR3, CALCOCO1, ANK3, NTNG1, ILDR2, TNNT1, PHF19, AQP11, GPX2, SHOC1, SCUBE2, SH2D3C, NXPH4, SYT13, EFNB1, SLIT3, PCDH15, AURKA, NOSTRIN, FLI1, DDC, NTN4, OGN, NAV1, ARHGAP24, TMEM184A, TNS4, NIM1K, PAFAH1B3, CKAP2L, PRIM1, ADAMTS12, VIPR1, PLPP2, FANCA, IVD, ITGA11, PTPRM, H2AX, CLDN3, POSTN, HOXB6, CCL14, SACK1A, ACSS2, SERPING1, TUBB3, TNNI3, SLC1A4, PRDM11, ASPM, KANK3, INTS7, ANGPTL1, PKMYT1, RETREG1, CCDC69, SLC27A3, FANCD2, CDC25C, DSCC1, CTSO, MYH11, FGFR2, CENPE, EFS, AQP5, ADRA2A, HMGA1, STRIP2, RNF144B, ERBB4, GPR146, EMCN, SLCO1A2, MELK, KRT8, ARRDC4, GPR19, SYCP2, CELF2, ARHGAP31, PRAM1, DPEP2, ZNF423, CACNA2D2, COL5A2, PTPN13, CDC6, RSPO2, SCG2, MCM6, PTPN21, TMEM63B, SLC29A4, UBE2T, SERPINB5, CD82, ESPL1, YBX2, GGT6, KLHDC8A, PRC1, BUB1, B4GALNT1, AHNAK, RAD54L, AGTR1, PAX8, DEPDC1B, PTP4A3, AOX1, SLC38A11, COCH, MAD2L1, MAD2L2, BIRC5, STX11, ADGRE3, ISYNA1, SPC25, L1CAM, NFIX, FOXM1, CCBE1, HAS1, GAB1, A2M, NT5DC3, CENPA, ATP6V0D2, CDC45, CCNE1, KIF2C, CTHRC1, CDH5, PALMD, NCS1, HROB, STARD13, BRI3BP, ARHGAP44, MYCT1, PGBD5, FBLN5, NECTIN1, SLF1, WIF1, BEX4, GPIHBP1, TRERF1, ATP8A2, SPTBN2, BMAL2, PIK3R5, LAMP3, UCK2, ORC1, GPRIN2, SCG5, CENPH, GABARAPL1, SELENBP1, CHEK1, RNF157, FGL1, SCN1A, KIF5C, CD22, CD163, PRX, NUP210, TMEM220, CAT, SERPIND1, CAVIN2, CCNE2, PHYHIPL, ELAPOR2, EPHB6, COL6A6, C9orf152, DNM1, CYP39A1, TMEM150B, KL, SMKR1, SSTR1, RASSF2, TFAP2A, PDZD2, MFNG, SLC27A1, FABP4, MAST1, ARRB1, SLC46A2, SLC16A9, CDC20, HLA-DMA, FANCI, RYR1, PLK1, NPC2, FERMT1, ESAM, AQP4, NCAM1, CADM4, AXIN2, SPAG4, RACGAP1, CGNL1, KRT15, ADRB1
Column: JVI.00876-19-sd005.xlsx-LUAD_stage4-Gene_symbol_1
Caption: Supplemental file 6

Paper: PMC6803282 (part 1 of 5)
